Paper: PMC9036134 (part 31 of 32)
Gene lists read by software from the paper's tables and supplementary files (Rummagene). Names were converted to human gene symbols, whatever the organism studied; row order is not kept.

Column: mmc3.xlsx-TableS2-Unnamed_8
Caption: different sets of DEGs identified over time in females and males (Tables S1 and **S2**)  Table S2. Male ferrets: Differentially expression genes, related to Figure 2
Genes (1732): A1BG, AAAS, AAMDC, ABAT, ABCA5, ABCB8, ABCB9, ABCC5, ABCC6, ABHD10, ABHD14A, ABI3, ABLIM1, ABTB2, ACACB, ACAP1, ACAP3, ACD, ACE, ACOT11, ACOT12, ACOT9, ACP5, ACP7, ACRV1, ACTL7A, ACTL7B, ADAM9, ADAMTS1, ADAMTS14, ADARB2, ADAT3, ADCK5, ADCY5, ADCYAP1R1, ADD2, ADD3, ADGRB2, ADGRF1, ADGRF3, ADGRG5, ADGRL1, ADGRL2, ADGRV1, ADH5, ADORA2B, ADPRM, ADPRS, AEBP1, AFF3, AHI1, AHSP, AIRIM, AKAP3, AKAP5, AKT3, AKTIP, ALAD, ALAS2, ALDH7A1, ALDOC, ALG13, ALKBH8, ALPK2, AMACR, AMER1, AMN1, AMOTL2, AMPH, AMT, ANAPC1, ANGEL1, ANGPTL1, ANKAR, ANKRD10, ANKRD13B, ANKRD23, ANKRD24, ANKRD34A, ANKRD39, ANKRD6, ANKRD65, ANKRD66, ANKS6, ANKZF1, ANO9, ANTXR1, AP1S3, AP5S1, APLP1, APOLD1, APPL2, AQP3, AR, ARC, ARFIP2, ARHGAP33, ARHGAP35, ARHGAP42, ARHGEF10, ARHGEF26, ARHGEF37, ARHGEF4, ARHGEF40, ARHGEF5, ARL10, ARL13B, ARL4A, ARL4C, ARMC10, ARPC5L, ARPP21, ARVCF, AS3MT, ASB1, ASB2, ASIC4, ASNS, ATL2, ATM, ATMIN, ATOSA, ATP2B3, ATP5IF1, ATP6V0D2, ATP8B1, ATXN10, AUTS2, AVPI1, AXIN2, AZGP1, B3GNT5, B4GALNT4, B4GALT4, BACE1, BACH2, BAIAP2L2, BAIAP3, BANK1, BBOF1, BBS2, BBS7, BCAS4, BCL11B, BCL7A, BCL9L, BDH2, BEGAIN, BEND3, BEND5, BEX3, BEX4, BGLAP, BICD1, BICDL1, BIN1, BLK, BLVRB, BMF, BMP2, BMP4, BMPR1A, BMPR1B, BNIPL, BPGM, BPHL, BPIFB3, BPIFC, BRMS1L, BTBD18, BTBD3, BTC, BTG2, BTLA, BTNL9, C10orf90, C11orf71, C16orf46, C1orf74, C20orf96, C2orf69, CA9, CABLES1, CACNA2D2, CACNB1, CACNB2, CACNB3, CADM4, CADPS2, CAGE1, CALCR, CALHM2, CAMK1D, CAMK2A, CAMKV, CAMSAP3, CAPRIN2, CAPS, CAPS2, CAPSL, CARD11, CARHSP1, CASTOR1, CAT, CATSPERD, CAVIN1, CAVIN3, CBY1, CCDC102B, CCDC107, CCDC136, CCDC138, CCDC14, CCDC146, CCDC149, CCDC150, CCDC175, CCDC181, CCDC32, CCDC39, CCDC6, CCDC73, CCDC8, CCDC88C, CCDC92, CCKBR, CCL22, CCL24, CCR3, CCR6, CCR7, CCR8, CCSER2, CCT6B, CD19, CD1D, CD1E, CD2, CD200, CD247, CD27, CD28, CD300LG, CD3D, CD3E, CD3G, CD4, CD40, CD40LG, CD5, CD6, CD69, CD72, CD74, CD79A, CD79B, CD84, CD8A, CD99, CD99L2, CDADC1, CDAN1, CDC25B, CDC50B, CDC7, CDCA7L, CDH24, CDH3, CDHR3, CDIP1, CDK2AP1, CDK8, CDKL2, CDKN3, CDR2, CEACAM16, CELA1, CELSR1, CELSR2, CENPQ, CENPU, CEP120, CEP162, CEP170B, CEP192, CEP250, CEP290, CEP295, CEP68, CEP72, CEP97, CERK, CERS4, CFAP69, CFAP70, CGREF1, CHAC1, CHAC2, CHCT1, CHD1L, CHD3, CHD6, CHD7, CHEK2, CHIC1, CHMP4B, CHPF, CHST1, CHST10, CHST2, CHTF18, CIBAR1, CIITA, CILK1, CISD3, CKMT2, CLCF1, CLDN25, CLGN, CLIC2, CLIC6, CLIP4, CLNK, CLOCK, CMA1, CNMD, CNR2, CNTNAP1, CNTNAP5, COBL, COBLL1, COL11A2, COL6A3, COLEC11, COLEC12, COPE, COQ3, COQ8A, COX6A2, CPAP, CPB2, CPLANE2, CPN1, CPNE8, CPT1C, CPXM1, CRAT, CREB5, CROCC, CROT, CRTAM, CRYBG2, CRYL1, CSE1L, CSGALNACT1, CST6, CSTF2, CSTPP1, CTBS, CTC1, CTPS2, CTSE, CTSF, CTSH, CTSW, CX3CR1, CXCR3, CXCR5, CXXC5, CYP2B6, CYP2R1, DAAM1, DAB2, DALRD3, DAPK2, DAPL1, DBP, DBR1, DCAF6, DCHS1, DCTD, DDB2, DDHD2, DDR1, DDX25, DDX46, DDX51, DGCR8, DGKA, DHCR7, DHRS11, DHRS7, DHX32, DHX35, DHX40, DHX57, DIP2C, DIPK2A, DIS3L2, DKK1, DLG4, DMAC2L, DMPK, DMTN, DNAAF1, DNAH10, DNAH2, DNAH6, DNAH7, DNAH9, DNAJA4, DNAJB2, DNAJB5, DNAJC27, DNAJC28, DNAL1, DNASE1, DNHD1, DNM1L, DNMT3A, DOCK3, DOCK6, DOCK9, DOK4, DPH2, DPH6, DPP4, DRD5, DSE, DTX1, DTX3, DUS4L, DYNC2I1, DYRK2, DYRK4, DYSF, DZIP3, E2F5, EAF2, ECHDC3, EDA, EDAR, EDARADD, EEF1AKMT1, EEF1B2, EEF1G, EFCAB12, EFCAB7, EFNB1, EFR3B, EFS, EGFL8, EGR3, EHHADH, EHMT2, EIF2AK3, EIF2B3, EIF3I, EIF3K, ELAPOR1, ELL3, ELMOD1, ELOB, ELOVL4, ELP1, ELP4, EML1, EN1, ENDOV, ENO2, ENPP1, ENTPD5, EOMES, EPB41, EPB41L5, EPB42, EPCAM, EPHB6, EPHX2, EPN2, EPOP, EPS8L3, ERCC8, ESM1, ESR2, ESYT1, ETS1, ETV2, EXD3, EXOSC2, EXOSC8, F12, FABP2, FAHD2A, FAIM, FAM117A, FAM131B, FAM131C, FAM161A, FAM76A, FAM81A, FAN1, FANCC, FANCG, FAR2, FASTKD3, FAXDC2, FBN3, FBXL6, FBXW4, FCER2, FCMR, FCRL1, FCRL5, FCRLA, FECH, FER, FER1L5, FGD1, FGD6, FGF8, FGF9, FGFR1, FGFR4, FIRRM, FITM2, FKBP14, FKBP1B, FKBP7, FKBP8, FKBP9, FLNB, FLT3, FMNL3, FOCAD, FOLH1, FPGS, FRMD5, FRRS1, FRS3, FSCN1, FSD1L, FST, FUCA1, FUT4, FUT8, FZD1, FZD6, G2E3, GAB1, GALK1, GALM, GALNT12, GALNT6, GART, GATA3, GATM, GCAT, GCFC2, GCH1, GCNT3, GDAP1L1, GDF9, GDPD1, GDPD5, GEMIN4, GGA2, GHITM, GLCE, GLIPR1L2, GLMN, GLO1, GLUL, GNA12, GNAI1, GNAL, GNPNAT1, GPA33, GPC1, GPC2, GPC3, GPD1, GPR155, GPR157, GPR161, GPR162, GPR171, GPR174, GPR183, GPR19, GPR25, GPR52, GPRASP1, GPRASP2, GPRC5C, GPRIN3, GPSM1, GPT, GRAMD1C, GRAMD2B, GREB1L, GRIK5, GRK4, GSDMA, GSPT2, GSTCD, GTF3C2, GTPBP4, GTPBP8, GUK1, GZMK, H2AC25, HAAO, HACL1, HAGH, HAL, HAUS3, HAUS5, HBQ1, HDAC7, HDAC9, HDDC3, HEBP1, HECW2, HELQ, HEPACAM2, HES1, HEYL, HHATL, HIBADH, HINT3, HIVEP2, HLA-DOA, HLCS, HMBS, HNRNPA0, HOOK1, HOXB7, HOXC9, HR, HRH2, HS3ST3B1, HSD11B1L, HSPA2, HTATSF1, HYKK, IAH1, ICA1, ID3, IFITM5, IFNLR1, IFRD2, IFT122, IFT25, IFT27, IFT43, IFT57, IFT74, IFT80, IFT88, IGFBP6, IGLON5, IGSF10, IGSF11, IKZF3, IKZF4, IL17RC, IL17RD, IL17RE, IL22RA1, IL27RA, IL34, IL5RA, IL6, IL7, IL7R, IL9R, ILKAP, IMMP1L, IMP4, IMPA2, INCA1, ING5, INKA2, INPP1, INSR, INSRR, INSYN1, INTS2, INTS6L, IQCB1, IQCN, IQGAP2, IRAK2, IRF4, IRF6, ISCA1, ISLR, ITGA2, ITGA3, ITGB1BP2, ITGB3BP, ITK, ITM2A, ITM2C, ITPKA, ITPR2, ITPR3, JADE1, JAKMIP1, JAKMIP2, JAM2, JAZF1, JCAD, JMJD7, JPH1, KANK3, KAT6B, KCNA2, KCNH2, KCNIP3, KCNJ11, KCNMB4, KCNN2, KCNQ4, KCNQ5, KCP, KCTD15, KDM2B, KEL, KHK, KIAA1328, KIAA1549, KIAA1671, KIF1A, KIF7, KIFC3, KIRREL1, KLC3, KLF9, KLHDC1, KLHL13, KLHL17, KLHL20, KLHL22, KLHL40, KLHL42, KLHL8, KLRK1, KPNA5, KRABD3, KRT10, KRT19, KRT80, L1CAM, LAMA3, LANCL1, LANCL2, LARGE2, LAS1L, LAT, LAX1, LBH, LCK, LDHD, LDLR, LDLRAP1, LDOC1, LEF1, LGALS1, LHX3, LIN7B, LIN9, LIPT1, LIX1L, LLGL2, LMTK1, LNX2, LPAR5, LPCAT4, LPIN1, LRBA, LRFN4, LRGUK, LRIG1, LRRC1, LRRC23, LRRC28, LRRC34, LRRC4, LRRC42, LRRC71, LRRN2, LRRN4, LTA, LTBP3, LURAP1, LYSMD2, LZTS2, LZTS3, MAB21L1, MADD, MAGED1, MAGED2, MAGEH1, MAGIX, MALT1, MAMDC2, MAML2, MAMSTR, MAN2A2, MANSC4, MAOA, MAP2K6, MAP3K1, MAP4K4, MAP6D1, MAPKBP1, MAPRE3, MAPT, MARVELD2, MB, MBD4, MBIP, MBLAC2, MBOAT2, MCCC1, MCF2L2, MCM5, MED15, MED24, MED28, MEF2B, MEF2C, MEGF11, MEIOC, MEPCE, METAP1D, METTL18, METTL21C, METTL25B, METTL26, METTL27, MGAT5, MICAL2, MIER2, MIGA1, MIMS2, MIS18BP1, MISO1, MKRN1, MKRN2, MKS1, MLF1, MLLT11, MLLT6, MLNR, MMP14, MMP7, MMS19, MNS1, MORC2, MORN3, MPND, MPP7, MPPED2, MPZ, MPZL2, MROH8, MRPL14, MRPL39, MRS2, MS4A7, MSANTD2, MSC, MSH2, MSI2, MSS51, MTBP, MTERF2, MTFMT, MTMR1, MTMR2, MYBPC2, MYBPHL, MYCL, MYEF2, MYH14, MYL11, MYL4, MYO10, MYO16, MYO1C, MYO1G, N4BP2L1, NAA16, NAA40, NAA80, NAB2, NAE1, NAGA, NALF2, NANP, NAP1L3, NAPB, NAPEPLD, NAV2, NBEA, NCALD, NCAM1, NCAPH2, NCKAP5L, NCMAP, NCOA4, NCR1, NDC80, NDRG2, NDST3, NDUFS3, NEDD4, NEK3, NEMP1, NEU2, NFASC, NFATC2, NFATC2IP, NFATC3, NFIA, NFIX, NGEF, NHEJ1, NHERF2, NIPAL4, NIPSNAP1, NIPSNAP2, NKPD1, NLE1, NLRC3, NMB, NME4, NMNAT3, NOG, NOP14, NOP53, NOP56, NOP9, NOTCH3, NOX1, NOXA1, NPAS2, NPAT, NPHP1, NPR2, NR1D1, NR1D2, NR3C2, NRG2, NRP1, NRXN2, NSMF, NT5C, NT5E, NTHL1, NTSR1, NUAK1, NUDT12, NUDT13, NUDT19, NUDT6, NUGGC, NUP107, NUP210, NXPH3, NYNRIN, OBSL1, OCIAD2, OCLN, ODF2, OPHN1, ORAI1, ORC3, OSBPL6, OSGEP, OSGEPL1, OTUD3, OTULINL, P2RY10, PABPC1, PACSIN1, PACSIN3, PAFAH1B3, PAK1IP1, PALM3, PAM16, PAPLN, PAQR7, PAQR9, PARD3, PARD6B, PARP1, PARP16, PASK, PATJ, PAWR, PAX5, PAXBP1, PAXX, PBK, PBX4, PBXIP1, PC, PCBD1, PCDH18, PCDHGA4, PCDHGA7, PCED1A, PCNT, PCOLCE2, PCSK1N, PCSK5, PCYOX1L, PDCD4, PDE2A, PDE4D, PDE6C, PDE7A, PDGFB, PDK1, PEG3, PER2, PER3, PEX11A, PFN2, PGAP2, PGAP4, PGBD1, PGBD2, PHC1, PHETA2, PHF13, PHF20, PHKA1, PHKG1, PHLPP2, PHOSPHO1, PHOSPHO2, PHTF2, PIANP, PIGN, PIGU, PIK3C2B, PIK3R6, PIM2, PITHD1, PIWIL4, PJA1, PKD1, PKLR, PKP2, PLA2G6, PLB1, PLCG1, PLCL1, PLEKHA1, PLEKHA3, PLEKHA5, PLEKHA6, PLEKHA7, PLEKHN1, PLXNB1, PLXND1, PMEL, PMEPA1, PMS1, PMS2, PNMA6A, PNMA8A, PNPLA3, PNPLA4, POC1A, POC5, POGLUT1, POGLUT3, POMGNT1, POMK, PON2, PON3, POP5, PORCN, POU2AF1, POU6F1, PPARA, PPFIA3, PPFIA4, PPIL6, PPM1J, PPM1K, PPP1R13B, PPP1R26, PPP1R3E, PPP2R3B, PPRC1, PRDX2, PRDX4, PRKCQ, PRKCZ, PRKDC, PRKRA, PRMT1, PROB1, PROP1, PROX1, PRPF40B, PRR12, PRRT1, PRRT1B, PRRT2, PRSS16, PRXL2B, PSCA, PSD2, PSMF1, PSPH, PTCH1, PTCH2, PTH1R, PTK7, PTP4A3, PTPA, PTPDC1, PTPRB, PTPRCAP, PTPRF, PTPRK, PTPRM, PTPRR, PTPRS, PTPRT, PTPRU, PURG, PUS1, PUS3, PUS7, PVRIG, PXDN, PXMP2, PXMP4, PYGO1, PYROXD2, QSER1, QTRT1, R3HDM4, RAB33B, RAB36, RAB3IL1, RAB40B, RABEP2, RAC3, RAD17, RADIL, RAG1, RAG2, RALGAPA1, RALGPS2, RANGAP1, RARB, RARRES1, RARS2, RASAL1, RASD1, RASEF, RASGRP3, RASSF7, RASSF9, RBAK, RBBP7, RBFOX2, RBL1, RBM3, RBM38, RBP1, RCAN3, RCC1L, RCCD1, RCE1, RCN3, RDH14, RECQL, RETREG1, RGCC, RGS11, RGS16, RGS17, RHOD, RHOH, RHPN2, RIBC1, RIC3, RILPL1, RIMKLB, RIMS3, RIOK3, RLIG1, RMDN3, RMND5A, RMP64, RNF10, RNF122, RNF123, RNF125, RNF17, RNF215, RNFT2, RORA, RPH3A, RPL13A, RPL18A, RPL19, RPL21, RPL22L1, RPL24, RPL28, RPL3, RPL32, RPL34, RPL8, RPL9, RPLP0, RPLP2, RPP38, RPP40, RPS10, RPS11, RPS16, RPS18, RPS19, RPS2, RPS29, RPS3, RPS3A, RPS5, RPS6KA5, RPUSD1, RPUSD2, RPUSD3, RRAGB, RRAS2, RSAD1, RTL5, RTL6, RTN4RL1, RTP1, RUBCNL, RUNDC3A, RWDD3, RYK, S100PBP, S1PR5, SACK1A, SAG, SAMD10, SAMD3, SAMM50, SANBR, SATB1, SAXO6, SCAI, SCARF1, SCLY, SCMH1, SCML4, SCN4A, SCN4B, SCN8A, SCNN1B, SDC3, SEC31B, SEH1L, SELENBP1, SELENOW, SEMA4F, SEMA4G, SEMA5A, SEMA6A, SEMA6C, SEPHS1, SEPSECS, SEPTIN11, SEPTIN6, SEPTIN8, SERGEF, SERPINB2, SERPINE1, SERPINI2, SESN1, SESN3, SETBP1, SETD4, SETD6, SFTPB, SFXN2, SFXN3, SFXN4, SGCB, SGCE, SGF29, SGSM2, SH2D6, SH3BP5, SH3RF1, SHD, SHE, SHROOM1, SHROOM2, SIDT1, SIGLECL1, SIRT4, SIRT5, SKAP1, SLAIN1, SLAMF7, SLAMF9, SLC12A2, SLC15A2, SLC16A10, SLC16A4, SLC18B1, SLC19A2, SLC22A11, SLC22A17, SLC24A5, SLC25A19, SLC25A23, SLC25A27, SLC25A30, SLC25A35, SLC25A39, SLC25A4, SLC25A41, SLC27A1, SLC29A4, SLC2A5, SLC2A8, SLC35D3, SLC35E3, SLC35F2, SLC38A11, SLC38A5, SLC39A14, SLC43A1, SLC44A3, SLC4A1, SLC4A7, SLC5A6, SLC66A3, SLC6A3, SLC6A9, SLC7A1, SLC7A6, SLC9A7, SLC9A9, SLF1, SLX4, SMAD6, SMAD7, SMARCAD1, SMARCB1, SMC4, SMIM8, SMYD4, SMYD5, SNAPC1, SNCB, SNN, SNRNP70, SNRPD2, SNX22, SNX29, SNX30, SNX32, SNX8, SNX9, SOCS2, SORBS1, SORBS3, SOX30, SOX4, SOX6, SOX8, SPAG1, SPATA24, SPATA6L, SPATA7, SPDL1, SPECC1, SPEG, SPHK1, SPINDOC, SPINK4, SPMAP2, SPON1, SPOUT1, SPP1, SPR, SPTA1, SPTB, SPTBN1, SPTBN4, SQLE, SRBD1, SRFBP1, SRSF12, SSBP4, ST14, ST6GAL1, STAG3, STAMBPL1, STARD6, STAT4, STC1, STIL, STIM1, STIM2, STK26, STK38, STK39, STKLD1, STOX1, STRA6, STRBP, STS, SUGCT, SULT1C4, SUN2, SURF6, SUV39H1, SV2A, SV2C, SWAP70, SWSAP1, SYNE2, SYNPO, SYP, SYT17, TAC1, TACR1, TAF1A, TANC1, TANC2, TARBP1, TARBP2, TARS3, TAS1R3, TBC1D10A, TBC1D10B, TBC1D17, TBC1D4, TBX18, TCEA3, TCF3, TCF7, TDRD1, TDRKH, TEDC1, TEF, TEKT2, TENT5C, TERF1, TERT, TESPA1, TEX10, TEX2, TEX30, TEX9, TFCP2, TFRC, TGFB3, TGFBR3, THEMIS, THNSL1, THOC1, THRA, THRB, THSD7B, TIAM1, TIE1, TLE1, TLN2, TLR3, TLX3, TM7SF2, TMEM109, TMEM120B, TMEM132A, TMEM150C, TMEM156, TMEM161A, TMEM161B, TMEM171, TMEM177, TMEM204, TMEM216, TMEM220, TMEM225B, TMEM273, TMEM278, TMEM38A, TMEM44, TMEM59L, TMEM62, TMEM64, TMEM71, TMEM9, TMLHE, TMOD4, TMTC2, TNC, TNF, TNFRSF13B, TNFRSF21, TNFRSF4, TNFSF11, TNFSF8, TNIK, TNK2, TOE1, TOMM34, TOX, TOX2, TP53TG5, TPM2, TPP2, TPPP, TPT1, TRABD2A, TRAF3IP3, TRAF4, TRAF5, TRAT1, TRERF1, TREX2, TRIB2, TRIM13, TRIM3, TRIM33, TRIM46, TRIM47, TRIM58, TRIM63, TRIM65, TRIM72, TRMT2B, TRMT44, TRPC1, TRPM7, TRPV1, TRUB1, TSEN54, TSHZ1, TSPAN3, TSPAN33, TSPO2, TSPYL2, TSPYL5, TTC19, TTC21B, TTC34, TTC38, TTC4, TTL, TTLL1, TUBA4A, TXK, TXNL1, TXNRD2, TXNRD3, TYW5, UBA52, UBASH3A, UBE2E2, UBE2O, UBE3D, UBTF, UBXN6, ULK4, UPF3A, URGCP, URI1, USP1, USP13, USP20, USP49, USP51, USP54, VAMP1, VANGL2, VARS2, VAV2, VEZT, VIPR1, VSIG10L, VWA1, VWA5B2, WARS2, WBP2NL, WDCP, WDFY4, WDR35, WDR43, WDR54, WDR6, WDR64, WDR72, WDR75, WFDC1, WIPF3, WRAP53, WRN, WRNIP1, WSCD2, WWC3, WWOX, XKRX, XRCC2, XXYLT1, XYLT2, YAE1, YAP1, YBX1, YPEL1, ZAN, ZAP70, ZBED5, ZBTB12, ZBTB4, ZBTB46, ZBTB47, ZC2HC1C, ZC3H7B, ZC3H8, ZCCHC14, ZCCHC4, ZCCHC7, ZDHHC14, ZDHHC23, ZFAND1, ZFHX2, ZFP2, ZFP3, ZFP30, ZFP36L1, ZFP69, ZFTA, ZFYVE9, ZG16, ZHX3, ZKSCAN8, ZMAT1, ZMYM1, ZMYM3, ZNF133, ZNF157, ZNF180, ZNF182, ZNF185, ZNF202, ZNF214, ZNF219, ZNF229, ZNF235, ZNF239, ZNF285, ZNF287, ZNF32, ZNF329, ZNF331, ZNF345, ZNF346, ZNF354B, ZNF354C, ZNF362, ZNF365, ZNF366, ZNF383, ZNF385C, ZNF395, ZNF408, ZNF420, ZNF425, ZNF449, ZNF45, ZNF461, ZNF500, ZNF507, ZNF512B, ZNF527, ZNF554, ZNF555, ZNF569, ZNF570, ZNF572, ZNF576, ZNF582, ZNF583, ZNF608, ZNF620, ZNF630, ZNF639, ZNF652, ZNF662, ZNF667, ZNF703, ZNF71, ZNF711, ZNF713, ZNF770, ZNF774, ZNF790, ZNF793, ZNF827, ZNF831, ZNF835, ZNF875, ZNRF3, ZP1, ZRANB3, ZSCAN10, ZSCAN21, ZSCAN26, ZSCAN30, ZSWIM7, ZSWIM9

Column: mmc3.xlsx-TableS2-Unnamed_9
Caption: different sets of DEGs identified over time in females and males (Tables S1 and **S2**)  Table S2. Male ferrets: Differentially expression genes, related to Figure 2
Genes (1528): ABCA5, ABCA8, ABCC11, ABCG4, ABHD17C, ABI3, ABR, ABTB2, ABTB3, ACAA2, ACE, ACER3, ACOD1, ACOX2, ACOXL, ACP3, ACSL3, ACSS1, ACSS2, ACTC1, ACVR1B, ACVRL1, ADA, ADAMTS1, ADAMTS13, ADAMTS14, ADAMTS2, ADAP1, ADAP2, ADARB1, ADCYAP1R1, ADGRB2, ADGRE1, ADGRE3, ADGRL1, ADORA2A, ADRA1B, AGBL3, AGPAT4, AGT, AGTRAP, AHSP, AIF1, AKT3, ALDH1A1, ALDH1L2, ALDH3B1, ALDH7A1, ALOX5AP, ALPK1, ALS2CL, AMELX, AMPD3, AMPH, ANAPC15, ANGPTL1, ANKH, ANKLE1, ANKRD34C, ANKRD50, ANKRD6, ANLN, ANO10, ANTXR1, ANTXR2, ANXA1, ANXA3, ANXA4, ANXA5, AOAH, AP1M2, APBB1IP, APCDD1, APLNR, APLP1, APOA2, APOE, AQP9, AR, ARC, ARFGAP3, ARG2, ARHGAP11A, ARHGAP21, ARHGAP22, ARHGAP23, ARHGAP29, ARHGAP42, ARHGEF10L, ARHGEF15, ARHGEF26, ARHGEF4, ARID3A, ARL10, ARL4C, ARPP21, ARSL, ART4, ASAH1, ASB11, ASCL2, ASF1B, ASPG, ASPH, ASPM, ASRGL1, ATF3, ATOSB, ATP11B, ATP2B3, ATP2B4, ATP2C2, ATP6AP1, ATP6AP2, ATP6V0A1, ATP6V0C, ATP6V1A, ATP6V1C1, ATP8B1, ATP9A, AUH, AURKB, AURKC, AUTS2, AXIN2, AZGP1, B3GALT2, B3GNT5, B4GALNT4, BAG3, BAIAP3, BARD1, BATF2, BATF3, BCAM, BCAR1, BCAS1, BCAT1, BCL11B, BCL2A1, BCL2L15, BCL2L2, BCL3, BCL6, BDH1, BEND5, BHLHA15, BIRC5, BLK, BLTP3B, BLVRA, BLVRB, BMP2, BMP4, BMPR1B, BMX, BPGM, BPI, BPIFB3, BPIFC, BRI3, BST1, BTBD18, BTC, C11orf52, C17orf58, C19orf38, C1QB, C1QC, C1RL, C3, C5AR1, C6orf132, C7, CA4, CABCOCO1, CABP2, CACNA2D2, CACNA2D4, CADM1, CADM4, CADPS2, CAMK1D, CAMK2A, CAMSAP2, CAPS2, CARD10, CARD19, CARD9, CARHSP1, CCDC102A, CCDC136, CCDC181, CCDC24, CCDC39, CCDC73, CCDC8, CCDC86, CCDC88A, CCDC9B, CCKBR, CCL22, CCL24, CCL5, CCNA2, CCNB2, CCNB3, CCNF, CCNJL, CCR1, CCR2, CCR3, CCR5, CCR7, CCR9, CD14, CD151, CD177, CD1D, CD1E, CD274, CD300E, CD300LB, CD300LG, CD36, CD40, CD40LG, CD5, CD6, CD68, CD72, CD79B, CD80, CD82, CD84, CD86, CD9, CD93, CDA, CDC20, CDC25A, CDC45, CDC6, CDCA2, CDCA3, CDCA8, CDH24, CDH3, CDHR3, CDK1, CDKN1A, CDKN2A, CDKN2B, CEACAM18, CEBPA, CEBPB, CENPA, CENPE, CENPF, CENPH, CENPI, CENPK, CENPL, CENPN, CENPW, CEP162, CEP55, CERCAM, CES2, CFAP251, CFAP69, CFP, CGAS, CGREF1, CHAC1, CHCT1, CHD5, CHI3L1, CHPT1, CHRM3, CHST1, CHST11, CHST13, CHST2, CHST7, CIB2, CIT, CKAP4, CKB, CLCN4, CLDN1, CLEC3B, CLEC4D, CLEC4E, CLEC4G, CLEC5A, CLIP4, CLMP, CLSPN, CNDP2, CNR2, COBL, COL11A2, COL27A1, COL4A2, COMP, COQ8A, CORO2A, CORO6, COXFA4L2, CP, CPA3, CPD, CPEB4, CPM, CPNE2, CPNE8, CPT1A, CPVL, CPXM1, CRACR2B, CREB3L2, CREM, CRISP3, CRTAM, CSF1R, CSF2RB, CSF3R, CST3, CST7, CSTA, CTH, CTLA4, CTSB, CTSE, CTSG, CTSS, CTTNBP2NL, CUEDC1, CUX2, CX3CR1, CXCL14, CXCL8, CXCL9, CXCR3, CYBA, CYFIP1, CYP11A1, CYP26A1, CYP2B6, CYP4F22, CYP4F8, CYRIA, DAGLA, DBP, DCK, DCSTAMP, DDB2, DDIAS, DDR1, DDX60, DENND5A, DEPDC1, DEPDC1B, DEPTOR, DERL3, DGAT1, DGAT2, DGKI, DGLUCY, DHH, DHRS7, DIAPH3, DKKL1, DLG5, DLGAP5, DMKN, DMRTC2, DMXL2, DNAH17, DNAH2, DNAI4, DNAJB2, DNAJB8, DNAJC27, DNAJC3, DNTT, DOCK3, DOCK7, DOK4, DPEP2, DPF3, DPH2, DPYD, DRAM1, DRC1, DRD2, DRD5, DSCC1, DTL, DTNA, DTX1, DUS2, DUSP1, DUSP18, DUSP4, E2F1, E2F3, E2F5, E2F7, E2F8, EAF2, EBPL, ECT2, EDAR, EEPD1, EFCAB12, EFHD2, EFR3B, EGLN3, EGR3, EHD1, EIF4EBP1, ELANE, ELAPOR1, ELL2, ELL3, ELMOD1, ELOVL4, EME1, EMILIN2, EML1, EN1, ENG, ENO1, ENO2, ENPP1, ENPP2, ENPP3, ENPP6, EPB41L3, EPB41L5, EPCAM, EPHA1, EPHA2, EPS8, ERCC6L, ERG, ERGIC1, ERN1, ERN2, ESM1, ESPL1, ESR2, ETHE1, ETS2, EXO1, F13A1, F5, FABP3, FADS1, FAH, FAM110B, FAM111A, FAM131C, FAM13C, FAM20A, FAM20C, FAM78B, FAM81A, FANCB, FANCE, FANCM, FAS, FASLG, FAT1, FAT2, FBN3, FBXL5, FBXO6, FCER1G, FCER2, FCMR, FCRLA, FCSK, FECH, FER, FGF10, FGF17, FGF9, FGFR3, FGFR4, FGFRL1, FGR, FHAD1, FHL2, FKBP11, FKBP5, FLOT1, FLVCR2, FMNL3, FMO5, FN1, FNDC3B, FNIP2, FOLH1, FOLR2, FOSL2, FOXM1, FOXP2, FSAF1, FST, FSTL3, FZD2, FZD4, FZD6, G0S2, GAB2, GABBR2, GADD45A, GALNT3, GAPDH, GAPDHS, GBE1, GCA, GCAT, GCNT3, GDF9, GEM, GGH, GGT5, GINS1, GJA1, GK5, GLIPR1L2, GLIPR2, GLRX, GM2A, GNA15, GNAI1, GNAQ, GNAZ, GNB3, GP1BB, GPAT3, GPR137C, GPR141, GPR155, GPR162, GPR25, GPR55, GPR68, GPRASP2, GPSM1, GPX3, GPX7, GRAMD1A, GRHL1, GRIN2B, GRINA, GRN, GSKIP, GSN, GSR, GSS, GTSE1, GZMA, GZMB, GZMH, H2AC25, HACD4, HAPLN1, HAVCR2, HBQ1, HBZ, HCK, HEBP1, HEPACAM2, HERC5, HES1, HES4, HFE, HGF, HIF3A, HIP1, HK3, HLA-DOA, HLX, HM13, HMGB2, HMMR, HNMT, HNRNPLL, HOOK1, HOXC9, HPCAL1, HPGD, HR, HRH2, HROB, HS3ST3B1, HS3ST6, HSD17B11, HSD17B12, HSD17B14, HSPB1, HTATIP2, HTRA1, ICMT, ICOS, ID3, IDH2, IER3, IER5L, IFIT3, IFNGR2, IFRD2, IGF1R, IGF2, IGFL3, IGLON5, IGSF11, IGSF3, IGSF6, IL10, IL10RA, IL12A, IL12RB1, IL12RB2, IL15, IL17RC, IL17RE, IL18, IL18R1, IL18RAP, IL1A, IL1R1, IL1R2, IL1RAP, IL1RN, IL27, IL5RA, IL9R, INKA1, INSL6, INSYN1, IQCN, IQGAP3, IRF6, ISCA1, ISG20, ITGA7, ITGA9, ITGAM, ITIH2, IVNS1ABP, JADE1, JCHAIN, JDP2, JPH1, JUN, JUNB, KBTBD11, KBTBD12, KCNA2, KCNC4, KCND1, KCNE3, KCNG4, KCNH2, KCNJ11, KCNJ15, KCNJ2, KCNN2, KCNQ1, KCNQ4, KDM6B, KDR, KEL, KHDRBS3, KHK, KIAA1671, KIF11, KIF13A, KIF14, KIF15, KIF18B, KIF1A, KIF1B, KIF22, KIF26A, KIF2C, KIF4A, KIF7, KIRREL1, KLF15, KLF4, KLF5, KLHDC1, KLHL2, KLHL25, KLHL40, KLRD1, KLRK1, KNTC1, KRABD3, KRT19, L3MBTL4, LACTB, LAG3, LAMA4, LAMB1, LAMP1, LAMP2, LAP3, LASP1, LAX1, LCN2, LCP1, LDAH, LDLRAD3, LDLRAP1, LEF1, LEPR, LGALS1, LHX3, LIMCH1, LIMK2, LIN7B, LITAF, LKAAEAR1, LMNA, LMNB1, LMNTD2, LONRF3, LPAR2, LPCAT2, LPCAT4, LPL, LRFN4, LRG1, LRIG3, LRMDA, LRP1, LRP2, LRP6, LRP8, LRPAP1, LRRC23, LRRC27, LRRC28, LRRC75B, LRRN4, LTA, LTBP3, LTBP4, LTBR, LTC4S, LTF, LURAP1, LY6E, LY96, LYZ, LZTS2, M1AP, MAB21L3, MAD2L1, MAFB, MAFF, MAL, MAMSTR, MAOA, MAP2, MAP2K3, MAP3K6, MAPK13, MAPK14, MAPT, MARVELD2, MAST2, MASTL, MATK, MBOAT1, MBOAT2, MBOAT7, MCAM, MCCC1, MCF2L2, MCM10, MCM2, MCM4, MCOLN3, MCTP2, ME1, MEDAG, MEFV, MEIOC, METRNL, METTL9, MEX3B, MFGE8, MGAM, MGAT5B, MGST1, MICALL2, MID2, MILR1, MIMS2, MINDY1, MINDY4, MISP, MISP3, MITF, MKNK1, MKRN1, MLC1, MME, MMP13, MMP14, MMP19, MMP2, MMP25, MMP27, MMP7, MMP8, MMP9, MOB3B, MOGAT1, MOSPD2, MPZL2, MRAP2, MRAS, MS4A2, MSC, MSR1, MSRA, MTF1, MTMR11, MXD1, MYC, MYH10, MYH11, MYL10, MYL4, MYL5, MYO1F, MYOF, MYRFL, MZB1, NAB2, NACC2, NAP1L5, NAV1, NCALD, NCAM1, NCAPG, NCAPG2, NCAPH, NCF2, NCF4, NCKAP5L, NCOA4, NDE1, NDRG2, NDST3, NEIL3, NEK2, NEK6, NEO1, NFAM1, NFE2, NFIL3, NFIX, NHSL2, NIBAN1, NINJ1, NKG7, NKX3-1, NLGN3, NLRP12, NLRP3, NMB, NMNAT3, NOCT, NOD1, NOG, NOL3, NOSTRIN, NOTCH3, NOTCH4, NPAS2, NPM2, NRBP2, NRN1, NRP2, NRXN2, NSMF, NT5DC1, NTHL1, NTNG2, NTSR1, NUCB1, NUF2, NUGGC, NXN, NXPH4, NYNRIN, OAS1, OASL, OBSL1, OCLN, OLFM1, OLFML2B, OLR1, OR51E2, ORAI2, OSBPL3, OSBPL6, OSCAR, OSCP1, OSGEP, OSGIN1, OSM, OTOF, OTOP3, P2RY13, P2RY2, P2RY6, PACSIN3, PADI4, PALM, PAPLN, PARD3, PARD6B, PARM1, PARP3, PARPBP, PASK, PATJ, PAX8, PC, PCDH18, PCDHGA4, PCSK1N, PCSK5, PCYT1A, PCYT1B, PDCD1, PDCD1LG2, PDE6H, PDGFB, PDGFD, PDK4, PDLIM4, PDZD2, PDZD8, PER3, PFKFB3, PFKFB4, PFKP, PFN2, PGAP4, PGK1, PGLYRP1, PGM1, PGS1, PHACTR1, PHC1, PHEX, PHLDB1, PHOSPHO1, PHTF2, PIANP, PIDD1, PIK3C2B, PKLR, PKM, PKMYT1, PLA2G4A, PLA2G5, PLAC8, PLAT, PLAUR, PLCB1, PLCD3, PLCL1, PLD1, PLD3, PLEK, PLEKHA6, PLEKHA7, PLEKHG6, PLEKHH3, PLIN3, PLK1, PLK2, PLOD1, PLPPR2, PLPPR5, PLSCR1, PLVAP, PLXNA4, PLXNB1, PM20D1, PM20D2, PMCH, PMEPA1, PNKD, PNMA6A, PNMA8A, PNP, PNPLA3, PODXL2, POLE2, POLQ, POU2F3, POU6F1, PPARG, PPBP, PPFIA4, PPIC, PPM1H, PPP1R3B, PPP4R1, PPRC1, PRAG1, PRC1, PRDM1, PRDM8, PRDX5, PRELID1, PREX1, PRF1, PRKAR1B, PRKCG, PRKCI, PRKD1, PRKRA, PROK2, PROM2, PROSER2, PRR11, PRR5, PRRT1, PRRT2, PRSS53, PRSS57, PRXL2B, PSAP, PSMF1, PSTPIP1, PSTPIP2, PTCHD4, PTGDR, PTGER1, PTGFRN, PTGS1, PTH1R, PTK7, PTPN1, PTPN12, PTPN4, PTPRF, PTPRK, PTPRN2, PTPRO, PTPRR, PTPRU, PWWP2B, PXDN, PXMP2, PYCARD, QPCT, RAB19, RAB20, RAB39A, RAB3D, RAB7B, RACGAP1, RAD54L, RALB, RAP1GAP2, RAPGEFL1, RARA, RARB, RASD1, RASEF, RASGEF1C, RASGRP4, RASSF4, RASSF9, RBBP8, RBFOX2, RBKS, RBM47, RBPMS, RBPMS2, RCAN3, RDM1, RECQL4, REM1, RET, RETN, RGS10, RGS16, RGS17, RGS2, RGS22, RGS7BP, RHBDL2, RHOC, RHOG, RILPL1, RIMKLB, RIOK3, RIPOR3, RNF10, RNF122, RNF144A, RNF212, RNF217, RNF24, ROGDI, RPH3A, RPP25, RPS6KC1, RPUSD2, RRBP1, RRM2, RSAD2, RTL5, RTP1, RUFY4, RXFP1, RXRA, RYK, RYR1, S100A12, S100A2, S100A4, S100A6, S100A8, S100P, SACK1H, SAG, SAMD3, SAMSN1, SARDH, SATB1, SBNO2, SBSN, SCARB2, SCARF1, SCGB1A1, SCML4, SCN1B, SCN8A, SCN9A, SCUBE1, SDC1, SDC2, SDC3, SDK1, SEC14L1, SEC14L4, SEC24D, SEL1L3, SELENOM, SEMA3C, SEMA4F, SEMA5A, SEMA6B, SEMA6C, SEPSECS, SEPTIN12, SERINC2, SERPINB1, SERPINB10, SERPINB2, SERPINB8, SERPIND1, SERPINE1, SERPINE2, SERPING1, SERPINH1, SESTD1, SEZ6L2, SFXN5, SGCE, SGF29, SGMS1, SGMS2, SGO2, SH2B2, SH3BGRL, SH3BP5, SH3RF3, SH3TC1, SHCBP1, SHE, SHOX2, SHROOM2, SHROOM3, SHTN1, SIDT1, SIPA1L1, SIX5, SKA1, SKAP2, SLAMF7, SLC11A1, SLC13A5, SLC15A2, SLC15A3, SLC16A3, SLC16A7, SLC18A2, SLC19A2, SLC19A3, SLC1A5, SLC22A11, SLC22A15, SLC22A17, SLC24A5, SLC25A24, SLC25A37, SLC25A39, SLC26A8, SLC29A1, SLC29A4, SLC2A1, SLC2A10, SLC2A5, SLC2A6, SLC2A9, SLC31A1, SLC31A2, SLC35F6, SLC36A2, SLC37A3, SLC38A12, SLC38A5, SLC38A8, SLC3A2, SLC46A1, SLC49A3, SLC67A2, SLC6A12, SLC6A3, SLC6A6, SLC7A7, SLC7A8, SLC8A1, SLC9A1, SLC9A2, SLCO3A1, SLCO4C1, SLITRK1, SLITRK2, SMAD6, SMPDL3A, SMTN, SMYD5, SNAI1, SNAP91, SNCAIP, SNN, SNRNP35, SNUPN, SNX10, SNX18, SNX24, SNX33, SNX7, SOAT1, SOCS3, SOD3, SORBS2, SORBS3, SORCS2, SOX13, SOX4, SOX8, SPAG5, SPATA6, SPATC1, SPATS2L, SPC24, SPC25, SPEG, SPI1, SPINT1, SPMIP3, SPOUT1, SPP1, SPRED1, SPTB, SPTBN4, SRGAP3, SRXN1, ST3GAL2, STAB1, STAC, STAG3, STAMBPL1, STBD1, STC1, STEAP4, STK24, STK3, STKLD1, STOM, STOX1, STRA6, STRA8, STRC, STYK1, SUCLG2, SUCNR1, SUSD2, SV2C, SVEP1, SYNDIG1L, SYNE2, SYT11, SYT8, SYTL2, SYTL3, TAC1, TAC3, TARS3, TASL, TBC1D2, TBX18, TBX21, TBX6, TBXAS1, TCAF1, TCF7, TCIRG1, TCN1, TDRD9, TDRKH, TERT, TEX2, TFEC, TGFBI, THBD, THY1, TIAM1, TIAM2, TIE1, TIMP1, TK1, TLCD4-RWDD3, TLE1, TLE3, TLN2, TLR2, TLR3, TLR4, TLR5, TLR7, TLX3, TMC5, TMCO4, TMEM106A, TMEM140, TMEM150B, TMEM150C, TMEM163, TMEM170B, TMEM177, TMEM196, TMEM204, TMEM205, TMEM220, TMEM237, TMEM255A, TMEM26, TMEM273, TMEM45B, TMEM54, TMEM59L, TMEM86A, TMEM92, TMOD4, TNF, TNFAIP2, TNFRSF11A, TNFRSF13C, TNFRSF17, TNFRSF19, TNFRSF1A, TNFRSF1B, TNFRSF8, TNFSF13, TNFSF13B, TNIP3, TNS3, TOM1, TOM1L1, TOP2A, TOR3A, TP53INP2, TPM2, TPPP3, TPX2, TRAF5, TRAPPC5, TREH, TREM2, TREML1, TRIM13, TRIM47, TRNP1, TRPM2, TRPM4, TRPV4, TSEN34, TSHZ3, TSNAXIP1, TSPAN12, TSPAN33, TSPAN8, TSPO, TTC12, TTC21A, TTC29, TTC34, TTC39A, TTLL2, TTLL8, TTYH3, TUBA4A, TUBB6, TULP2, TULP4, TXLNB, TXNDC5, TXNL1, TYMS, TYROBP, UBE2T, UBTD1, UHRF1, UNC45B, UNC5A, UPP1, USHBP1, USP13, USP35, VAMP1, VANGL2, VCAM1, VCAN, VIPR1, VLDLR, VMP1, VSIR, VWA5A, VWA5B2, WDFY3, WDR62, WDR72, WDR93, WFDC1, WLS, WNT7B, WSCD2, WWTR1, XDH, XPNPEP2, YAP1, YBX1, YES1, ZBBX, ZBTB16, ZBTB34, ZBTB46, ZC3H12C, ZCCHC24, ZEB2, ZFHX2, ZFHX3, ZFTA, ZMAT1, ZNF182, ZNF205, ZNF214, ZNF229, ZNF280B, ZNF285, ZNF287, ZNF345, ZNF365, ZNF366, ZNF367, ZNF383, ZNF395, ZNF425, ZNF461, ZNF467, ZNF502, ZNF512, ZNF516, ZNF521, ZNF554, ZNF555, ZNF569, ZNF582, ZNF583, ZNF608, ZNF620, ZNF630, ZNF662, ZNF667, ZNF713, ZNF827, ZNF846, ZP1, ZP3, ZSCAN10, ZSCAN26, ZSCAN30, ZSWIM6, ZWINT, ZYX
